Paper: PMC9381114
Source: Rummagene, which extracts columns of genes from supplementary tables. Genes are given as human symbols even where the study used another organism, and not in the table's order.

Column: mcr-21-0986_supplementary_file_4_suppsm4.xlsx-Table_S3_All_SNVs-Unnamed_6
Caption: Click here for additional data file
Genes (52): ABCC2 AKAP9 ASXL1 BAZ2B BLM CDKN2A CUBN DDX11 DPYD ELMO1 EMSY EPHA2 ERBB3 ERBB4 FANCC FANCI FAT3 FGF10 HSPH1 IL7R IRAK4 JUN KEL KMT2A KMT2C KRAS LRP1B MAGI3 MET MITF MSMB NOTCH3 NRG1 NTRK3 PDGFRA PHF6 PMS2 PRKCI PSMD1 RICTOR RNF43 RUNX1T1 SETD2 SHOC2 SLIT2 SMAD4 SMO SRSF2 TACC3 TP53 TRRAP ZNF217

Column: mcr-21-0986_supplementary_file_4_suppsm4.xlsx-Table_S5_TDS_driver_variants-Unnamed_3
Caption: Click here for additional data file
Genes (7): CDKN2A DPYD GNAS KRAS RNF43 SMAD4 TP53
